Paper: PMC6449404
Gene lists read by software from the paper's tables and supplementary files (Rummagene). Names were converted to human gene symbols, whatever the organism studied; row order is not kept.

Column: 41467_2019_8949_MOESM11_ESM.xlsx-Fig_5-Fig_5b
Caption: Source Data
Genes (10): MX1 IFI27 IFIT3 IFIT1 OASL ISG15 STAT1 IFI6 IFIT2 IFIT5
